Paper: PMC12661945
Source: Rummagene, which extracts columns of genes from supplementary tables. Genes are given as human symbols even where the study used another organism, and not in the table's order.

Column: v1.xml-Table_1-Gene_Product
Genes (7): CASP3, FGF2, FLT1, GAPDH, MKI67, THBS1, VEGFA
